Paper: PMC6748142
Source: Rummagene, which extracts columns of genes from supplementary tables. Genes are given as human symbols even where the study used another organism, and not in the table's order.

Column: 41418_2019_288_MOESM3_ESM.xlsx-q_value_0_05-Supporting_Information_Table_2
Caption: 1. Further analysis with more stringent q-value ( < 0.05) yielded a total of **2**  Supplementary Table 2
Genes (35): CLDN4, KTN1, ENO1, ASPM, KRT8, ALDOA, HNRNPA2B1, DST, KRT81, GOLGB1, ASS1, SFN, RPL8, UBC, SMC4, TOP2A, ITGB1, RPS2, ADAM8, HMGA1, GAPDH, JUP, RPL28, ANXA2, RPLP0, RACK1, EEF2, TPR, RPLP1, B2M, HSP90B1, TRIM28, FLNA, CENPF, FOSB

Column: 41418_2019_288_MOESM3_ESM.xlsx-q_value_0_05-Unnamed_6
Caption: 1. Further analysis with more stringent q-value ( < 0.05) yielded a total of **2**  Supplementary Table 2
Genes (36): B2M, RPLP1, EEF2, CLDN4, TPR, TOP2A, RPLP0, RPS2, ALDOA, RPL8, UBC, KRT81, ASPM, HSP90B1, SFN, HMGA1, KRT8, ANXA2, TRIM28, RACK1, DST, GAPDH, ADAM8, ASS1, SMC4, FOSB, KTN1, GOLGB1, HNRNPA2B1, RPL28, JUP, ENO1, ITGB1, MT-ND4, CENPF, FLNA

Column: 41418_2019_288_MOESM2_ESM.xlsx-M1_ASO_2vsASO_NC_DEG-Supporting_Information_Table_1_Differentially_expressed_genes_in_NC_ASO_vs_MALAT1_ASO_samples_p_value_0_05
Caption: To characterize MALAT**1**  Supplementary Table 1
Genes (330): FLOT1, SAA1, CYC1, EFHD2, KRT5, WASHC4, GOLGB1, TRIP11, IRAK1, GNAI3, ACTR2, PPP1CB, FYB1, HMGB2, MORF4L2, ITGB1, MYO1B, MYH9, ACTN1, IFITM3, ISG15, VPS13C, SYNE2, CCDC14, TRPM7, LMNA, S100A14, JUN, TPR, MAP7D1, HP1BP3, CAV1, TUBB4B, PERP, RPS19, TNFSF10, TFRC, AHNAK2, SMCHD1, TACSTD2, THOC2, ANLN, AHCY, VPS26A, HMGB1, PPP1R15A, ZFC3H1, RASIP1, HMGA1, PPP1R12A, ASS1, RPS2, CSDE1, FTH1, GDI2, NUFIP2, UBC, GOLGA4, SEC62, EIF3E, TASOR, CD2AP, SMC4, HNRNPH1, RPL27A, AZIN1, TTK, MCM2, RPS5, DSP, S100P, BCLAF1, CLUH, NIBAN2, EZR, FLII, SLC38A1, NOC2L, RPL8, PRMT1, DST, TOP2A, PAPOLA, EGR1, JUP, SFN, NUCKS1, MBNL2, CLDN1, KRT81, NCKAP1, SAMD9, RPLP0, XRN1, TMEM123, RPL28, SQSTM1, PNN, FOSL1, IFI16, EEF1A1, SENP6, CTTN, DSTN, RPL36, CBX5, HSP90B1, PDCD4, TGM2, FLNA, NIPBL, TTLL12, HLA-A, FAT1, ERBIN, IER3, KTN1, TOP2B, ADAM10, HACD2, UBE2S, OAS3, IFI27, RPL13, ATAD2, KRT15, HELZ2, CD164, CBX3, IPO7, ACTB, CDC42EP1, CDK1, CCT5, LUC7L3, SGO2, HIF1A, TPT1, KRT80, ANP32E, JMJD1C, PBK, ITGAV, COPS2, SKIC3, HNRNPA3, RPS15, CENPE, RPLP2, GSTP1, ZNF292, FTL, CENPF, HSP90AA1, NAP1L1, U2AF2, ACTN4, RPS11, ALCAM, CAND1, SRSF11, ZMYM4, FASN, SMC3, RACK1, GLUL, CHML, FAT2, BCAT1, CD109, TM9SF3, PTBP3, RPL13A, TNFAIP3, PSMD2, SERPINB2, PFKP, TRIB3, EGFR, FAU, TMED2, HYOU1, MARS1, ADAM8, ERMP1, ALDOA, IVNS1ABP, PKN2, ENO1, CAPZA1, DDX17, GIPC1, EIF4G1, RPL7A, U2SURP, RANGAP1, IQGAP1, RIF1, RANBP2, AHNAK, AOC1, RPL18, RPL3, FXYD5, MCM7, FAM3C, TP63, HEG1, PIK3C2A, YWHAZ, MRPL20, SREK1, VMP1, KIF5B, OAZ1, CENPB, CACUL1, TPI1, COL12A1, DSC3, RPS16, TUFM, KIF11, LRRC58, EPS8L2, DDX3X, PSIP1, EPHA2, ROCK1, RPLP1, CREG1, SRM, EIF4A2, STMN1, HLA-B, PPP1CC, AMOTL2, CFL1, DRAP1, EIF3I, PLAUR, SACK1H, TBL1XR1, FAR1, RPL10, RPS14, RAD21, S100A16, ITPR3, PKM, ZNF638, LMAN1, UACA, CLDN4, HNRNPA2B1, TNIP1, DEK, NOSIP, CD46, RPS18, PHIP, TMSB10, SNRNP70, BCL2L1, RPL35, SLC25A36, GAPDH, PHF3, RPL18A, DSG2, GLS, PIK3CA, DAAM1, EIF2S3, CPD, VPS13A, FOSB, STAG2, EIF5B, ITGA6, TRIM28, EPS8, CKAP5, RPL19, PLEC, CD47, KIF14, TOMM40, SLC38A2, TEAD4, KRT18, PTAR1, QSER1, ANXA2, TTC3, AKAP9, PUF60, ASPM, STOML2, PSMB4, SMC2, RB1CC1, FBXO32, ARPP19, PSMD3, PSMC3, XPO1, KRT8, B2M, MCM5, ATRX, ATP11B, FOS, LAMP2, PHGDH, HAT1, RPS3, PDIA3, LY6E, BROX, TMPO, FSCN1, KIF20B, ECT2, HSPA1A, ATP13A3, COTL1, EEF2, RPS9, VARS1

Column: 41418_2019_288_MOESM2_ESM.xlsx-M1_ASO_2vsASO_NC_DEG-Unnamed_6
Caption: To characterize MALAT**1**  Supplementary Table 1
Genes (333): EIF4A2, LRRC58, FAT1, PHF3, SEC62, HLA-B, HNRNPA2B1, IPO7, ADAM10, ATAD2, XRN1, EIF4G1, DDX3X, NOSIP, TOP2A, PAPOLA, PLEC, KRT8, HNRNPA3, RPL28, TGM2, CSDE1, ITGB1, HMGB2, ZFC3H1, IVNS1ABP, AOC1, RPLP1, PDCD4, RIF1, ANP32E, DST, HYOU1, TACSTD2, RPL35, MT-ND4, CPD, SERPINB2, HIF1A, IQGAP1, NIPBL, MCM5, RPLP2, HP1BP3, EPHA2, ROCK1, GDI2, MAP7D1, SMCHD1, TRPM7, PHIP, DDX17, PKM, TASOR, CD2AP, PSMD2, U2AF2, CENPE, HEG1, GAPDH, LAMP2, ANXA2, AHCY, AHNAK2, ISG15, CD164, KRT80, BROX, DSC3, KRT81, TBL1XR1, PPP1CB, GOLGA4, S100P, RB1CC1, KIF5B, RPS19, JUN, EPS8L2, PTAR1, RPL19, FAM3C, RPL27A, VARS1, PKN2, RASIP1, AMOTL2, DEK, TMEM123, TPI1, HMGA1, PTBP3, ACTR2, RPL3, TRIB3, RPL36, TFRC, RPL18A, MT-CO1, PDIA3, HSPA1A, UBC, TM9SF3, SACK1H, CAV1, ANLN, CLDN1, IFI16, ATP13A3, AHNAK, DSP, QSER1, IFITM3, IER3, HAT1, RPL8, RPL13, PPP1R12A, HNRNPH1, TNFSF10, CD47, BCL2L1, OAZ1, HELZ2, SRSF11, CENPB, PSMC3, ERBIN, STMN1, PFKP, CYC1, KRT18, FBXO32, VPS26A, ACTB, HLA-A, PLAUR, SAA1, TOP2B, IFI27, CTTN, TPT1, FXYD5, EIF3E, BCLAF1, CAPZA1, YWHAZ, PRMT1, SLC25A36, JUP, FLNA, COL12A1, ITGAV, CD46, RPL18, CACUL1, ECT2, CHML, CLDN4, FOS, GNAI3, PSMD3, RPS18, RPL10, AKAP9, RPS9, MT-CO2, VPS13A, RPS14, DSG2, TMED2, KIF20B, SRM, RPS16, RPS5, NAP1L1, CBX5, FAT2, MORF4L2, KTN1, GLS, TRIM28, TEAD4, EZR, GIPC1, NUCKS1, RPL13A, HACD2, FTL, TMSB10, ACTN4, FAR1, SMC4, EIF3I, FAU, CDK1, KRT15, U2SURP, ACTN1, ERMP1, PSIP1, PNN, TP63, ASPM, S100A14, XPO1, PERP, RPL7A, VMP1, ITGA6, FYB1, RANBP2, KIF11, SAMD9, TUFM, ATP11B, TOMM40, LY6E, EEF2, SLC38A1, CREG1, HSP90AA1, B2M, KIF14, ITPR3, SMC2, CFL1, BCAT1, DAAM1, EFHD2, MYO1B, NOC2L, GOLGB1, PIK3C2A, MBNL2, PIK3CA, JMJD1C, ALDOA, SKIC3, RPS2, RPS15, CKAP5, ZMYM4, TNIP1, MCM7, ZNF292, ALCAM, STAG2, FTH1, CDC42EP1, COTL1, MCM2, MRPL20, PPP1CC, CCDC14, COPS2, SYNE2, LMAN1, FASN, CLUH, DSTN, TTK, ARPP19, SQSTM1, CD109, TPR, NIBAN2, FLII, FSCN1, WASHC4, NUFIP2, EGR1, KRT5, SGO2, FLOT1, VPS13C, ENO1, TRIP11, FOSL1, TTLL12, CCT5, CENPF, THOC2, SENP6, GSTP1, MT-ND3, RAD21, EEF1A1, NCKAP1, ASS1, RPS11, LUC7L3, TUBB4B, IRAK1, CAND1, PSMB4, OAS3, PUF60, EIF5B, SLC38A2, GLUL, TMPO, TNFAIP3, HSP90B1, UACA, SREK1, DRAP1, FOSB, EPS8, ZNF638, RANGAP1, ADAM8, HMGB1, PBK, LMNA, SNRNP70, PHGDH, SFN, STOML2, SMC3, AZIN1, TTC3, ATRX, RACK1, EGFR, EIF2S3, S100A16, RPS3, RPLP0, UBE2S, PPP1R15A, CBX3, MYH9
